Paper: PMC6880856
Gene lists read by software from the paper's tables and supplementary files (Rummagene). Names were converted to human gene symbols, whatever the organism studied; row order is not kept.

Column: kez195.nxml-Table-Protein
Caption: and 13 predicted targets of miR-29c were downregulated in the SILAC analysis (Fig. 2B, **Table 3**)  Protein targets downregulated by miR-29a or miR-29c in the SILAC with a seed-region for the respective miRNAFSTL1CASP7CD276SERPINH1F11RLAMC1ESPNLEDEM3SPDL1ABHD5STC2SERPINB9MLLT11
Genes (19): SLC39A10, WDFY1, LEMD2, AP3M2, CDK6, TMTC3, SHPRH, CBX2, CTDSPL2, PPT1, RNF138, PAN2, MAZ, LIMS1, ARHGAP19, KCTD5, CCNA2, ZBTB10, DCP2

Column: kez195.nxml-Table-Protein_1
Genes (8): SERPINB9, SPDL1, EDEM3, ESPNL, MLLT11, LAMC1, STC2, ABHD5
